Paper: PMC11618315
Source: Rummagene, which extracts columns of genes from supplementary tables. Genes are given as human symbols even where the study used another organism, and not in the table's order.

Column: 10571_2024_Article_1507.nxml-Table_1-Primers
Genes (5): ANO1, ATG5, GAPDH, MAP1LC3A, MAP1LC3B
